Paper: PMC4292996
Gene lists read by software from the paper's tables and supplementary files (Rummagene). Names were converted to human gene symbols, whatever the organism studied; row order is not kept.

Column: 13075_2014_414_MOESM1_ESM.xlsx-Supp_Table_1_Cohort_1_antiCPP-Unnamed_0; 13075_2014_414_MOESM1_ESM.xlsx-Supp_Table_2_Cohort1_cit-Vim-Unnamed_0; 13075_2014_414_MOESM1_ESM.xlsx-Supp_Table_3_Cohort1_antiCEP1-Unnamed_0; 13075_2014_414_MOESM1_ESM.xlsx-Supp_Table_4_Cohort1_CitC1-Unnamed_0; 13075_2014_414_MOESM1_ESM.xlsx-Sup_Table_5_Cohort2_CPP-Unnamed_0; and 3 more
Genes (32): C2, CCL21, CD28, CD40, CDK6, CIITA, CLEC4A, CTLA4, GALNT15, HLA-DPB1, HLA-DQB1, HTR2A, ICAM5, IL2, IRF5, MAP2K4, MICA, MMEL1, NID2, PADI4, PRDM1, PRKCQ, PTPN22, PTPRC, RAG1, REL, RPA3, STAT4, TAGAP, TNFAIP3, TNIP2, TRAF1

Column: 13075_2014_414_MOESM1_ESM.xlsx-Supp_Table_9_Cohort3_CPP-Unnamed_0; 13075_2014_414_MOESM1_ESM.xlsx-Supp_Table_10_Cohort3_cit-Vim-Unnamed_0; 13075_2014_414_MOESM1_ESM.xlsx-Supp_Table_11_Cohort3_CEP1-Unnamed_0; 13075_2014_414_MOESM1_ESM.xlsx-Supp_Table_12_Meta-analysis-anti-CCP
Genes (12): CDK6, CIITA, HLA-DPB1, HLA-DQB1, HTR2A, MICA, MMEL1, PADI4, PRKCQ, PTPN22, TNFAIP3, TRAF1
